Paper: PMC6110916
Gene lists read by software from the paper's tables and supplementary files (Rummagene). Names were converted to human gene symbols, whatever the organism studied; row order is not kept.

Column: fcimb-08-00268.nxml--Gene
Caption: including genes in the pathways of autophagy (cathepsin S, FAS, and TNF), apoptosis (caspase **1**)  Changes in gene expression in dengue virus type 2 (DENV-2)-infected hair-follicle dermal papilla cells (HFDPCs)CTSSFASTNFCASP1CD40ABL1CASP7FOXI1
Genes (8): CD40, TNF, CTSS, FOXI1, FAS, ABL1, CASP1, CASP7
